Paper: PMC11513119
Gene lists read by software from the paper's tables and supplementary files (Rummagene). Names were converted to human gene symbols, whatever the organism studied; row order is not kept.

Column: 41598_2024_73005_MOESM3_ESM.xlsx-Table_S5_Main_Fluidigm_combine-Table_S5_Summary_of_candidate_gene_differential_expression_by_Fluidigm_qPCR_n_129
Genes (18): ACHE CDH8 CHURC1 CXCL2 EGR1 FANK1 FOS FOSB HBEGF IL24 JUN LRRN1 MPO MYC NOS3 NRCAM PENK THSD7A

Column: 41598_2024_73005_MOESM3_ESM.xlsx-Table_S6_Pearson_cor_Fluidigm-Table_S6_Pearson_correlation_values_between_RNA-seq_and_Fluidigm_validation
Genes (20): ACHE CCN1 CCN2 CDH8 CHURC1 CXCL2 EGR1 FANK1 FOS FOSB HBEGF IL24 JUN LRRN1 MPO MYC NOS3 NRCAM PENK THSD7A

Column: 41598_2024_73005_MOESM3_ESM.xlsx-Table_S8_Fludigm_primers-Unnamed_1; 41598_2024_73005_MOESM3_ESM.xlsx-Table_S8_Fludigm_primers-Unnamed_2
Genes (22): ACHE CCN1 CCN2 CDH8 CHURC1 CXCL2 CYC1 EGR1 FANK1 FOS FOSB HBEGF IL24 JUN LRRN1 MPO MYC NOS3 NRCAM PENK THSD7A TOP1
